Source: Rummagene, which extracts columns of genes from supplementary tables. Genes are given as human symbols even where the study used another organism, and not in the table's order.

Genes (558): A2M, ABCA1, ABCC3, ABHD12, ABL2, ACSL1, ACTR2, ADAM9, ADAP2, ADIPOR1, ADORA3, AFDN, AFF4, AGPAT2, AHNAK, AHR, AIF1, AKR1B1, ALCAM, ANKH, ANKRD22, ANO6, ANXA5, AP1B1, AP2A2, AP2S1, APLP2, ARHGAP18, ARHGAP22, ARHGEF10L, ARL14EP, ARL2, ARRB2, ARRDC3, ATF3, ATF6, ATP6AP1, ATP6AP2, ATP6V0B, ATP8B4, AXL, B3GNT5, BAIAP2, BAZ2B, BCAT1, BEX3, BLVRB, BNIP3L, BRI3, BST2, C1QA, C1QB, C1QC, C1orf162, C1orf54, C2, C3AR1, C5AR1, CAB39, CALHM6, CALM2, CAMK1D, CANX, CAPZA2, CAPZB, CCDC170, CCL13, CCL17, CCL18, CCL2, CCL8, CCR1, CD14, CD163, CD163L1, CD209, CD33, CD4, CD59, CD63, CD68, CD74, CD81, CD83, CD84, CD86, CD93, CDKN1A, CDV3, CEBPB, CEBPD, CEP170, CFD, CH25H, CHCHD10, CHID1, CHKA, CHSY1, CIITA, CIMAP1B, CLEC10A, CLEC11A, CLEC2B, CLEC3B, CLEC7A, CLIC2, CLTA, CLTC, CMKLR1, CMTM3, COLEC12, COMT, CPM, CREB5, CREBL2, CREG1, CRYL1, CSF1R, CSF2RA, CST3, CTDNEP1, CTSB, CTSC, CTSD, CTSH, CTSL, CTSZ, CXCL1, CXCL12, CXCL16, CXCL2, CXCL3, CXCL8, CYBA, CYBB, CYBRD1, CYFIP1, CYTH4, DAAM1, DAB2, DAPK1, DBI, DDAH2, DNAAF9, DNAJC5, DOCK4, DPYSL2, DRAM2, DSC2, DSE, DST, DUSP1, DUSP3, DUSP6, EBI3, EGR1, EGR2, ELMO1, EMILIN2, EMP1, EMP2, ENG, ENPP2, ENTPD1, EPB41L2, EPB41L3, EPHX1, EPS15, EPS8, ERRFI1, ETS2, ETV5, F13A1, FAM91A1, FARP1, FCER1G, FCGR2A, FCGR2B, FCGR2C, FCGRT, FCHO2, FCHSD2, FEZ2, FGD4, FGL2, FILIP1L, FKBP2, FKBP5, FLOT1, FMN1, FNIP2, FOLR2, FOS, FOSB, FOXN3, FOXO3, FPR3, FRMD4A, FRMD4B, FTL, FUCA1, GAA, GABARAP, GADD45B, GAL3ST4, GAS6, GAS7, GATM, GCNT1, GFRA2, GGTA1, GLIPR1, GLS, GLUL, GNA13, GNAI2, GNAQ, GNAS, GNB1, GNB4, GOLIM4, GPNMB, GPR137B, GPR155, GPR183, GPR34, GPX1, GPX3, GRINA, GRN, GSN, HBEGF, HCLS1, HEXA, HIPK1, HLA-DMA, HLA-DMB, HLA-DOA, HLA-DPA1, HLA-DPB1, HLA-DQA1, HLA-DQA2, HLA-DQB1, HLA-DQB2, HLA-DRA, HLA-DRB1, HLA-DRB5, HMOX1, HNMT, HOMER3, HOOK3, HSP90AA1, HSP90AB1, HSPA1A, HSPA1B, HSPA6, HSPB1, ICAM1, IDH1, IER2, IER3, IER5, IFI16, IFI27, IFI44, IFITM3, IFNGR1, IFNGR2, IGF1, IGFBP4, IGSF21, IGSF6, IL13RA1, IL18, IL1RAP, IL2RA, IL6ST, IQGAP1, IQGAP2, IRF2BP2, IRS2, ITGAM, ITGAV, ITGB5, ITM2B, ITPR2, ITPRIPL2, ITSN1, IVNS1ABP, JUN, JUND, KCTD12, KIF1B, KLF4, KLF6, KLF7, KLF9, LAIR1, LAMP2, LCP2, LGMN, LHFPL2, LILRB4, LILRB5, LMNA, LPAR6, LPCAT2, LPP, LRMDA, LRP1, LTC4S, LY86, LY96, MAF, MAFB, MAMDC2, MAN1A1, MAN2B1, MARCHF1, MARCKS, MAT2A, MB21D2, MBNL1, MCL1, MCOLN1, ME1, MEF2A, MEF2C, MERTK, METRNL, MFSD1, MGAT1, MGAT4A, MGP, MGST2, MLXIP, MMP14, MMP19, MNDA, MPEG1, MRC1, MS4A4A, MS4A6A, MS4A7, MSR1, MYO5A, NAGA, NAIP, NAMPT, NCF4, NCKAP5, NCOA4, NCOR2, NECTIN2, NENF, NFIC, NINJ1, NISCH, NLRP3, NPC2, NRP1, NRP2, NUDT16, OGFRL1, OLFML2B, OTULINL, P2RY13, P2RY14, PALD1, PAPSS2, PDGFB, PDGFC, PDK4, PDXK, PEA15, PELI1, PER1, PFKFB3, PICALM, PID1, PILRA, PLAU, PLD3, PLEC, PLEKHO1, PLEKHO2, PLTP, PLXDC2, PLXNB2, PLXND1, PMP22, PON2, PPIC, PPT1, PRDX1, PSAP, PTAFR, PTMS, PTPRE, PTPRJ, PUM1, QKI, RAB1A, RAB20, RAB31, RAB3IL1, RAC1, RALGDS, RAP2A, RAP2B, RASSF4, RB1, RBM47, RBMS1, RBPJ, RDX, RENBP, REX1BD, RGL1, RGS1, RGS10, RHOB, RHOQ, RIN2, RIPOR1, RNASE1, RNASE6, RNASET2, RNF13, RNF130, RTN1, RTN4, RUNX1, SAP30, SAT1, SCAMP2, SCARB2, SCGB1A1, SCGB3A1, SCN9A, SCO2, SDC3, SEC14L1, SELENOP, SERPINB6, SERPINF1, SERPING1, SGK1, SH2B3, SH3BP5, SH3PXD2B, SH3TC1, SHTN1, SIGLEC1, SIRPA, SKAP2, SKI, SLAMF8, SLC11A2, SLC16A10, SLC1A3, SLC31A2, SLC37A2, SLC40A1, SLC4A7, SLC7A8, SLC8A1, SLCO2B1, SNCA, SNX2, SNX6, SNX8, SNX9, SOCS2, SPATS2L, SPI1, SPRED1, SRGAP1, SRGAP2, SRGAP2B, ST6GAL1, STAB1, STON2, SUSD6, SYK, SYNGR2, TACC1, TAGLN2, TAOK1, TASL, TBC1D14, TBC1D15, TBC1D9, TBXAS1, TCEAL4, TCEAL9, TCF4, TFEC, TFRC, TGFB1, TGFBI, TGFBR1, TGFBR2, TGOLN2, THBD, THBS1, THEMIS2, TIMP2, TLR2, TLR4, TLR5, TM6SF1, TMEM14C, TMEM176A, TMEM176B, TMEM236, TMEM35B, TMEM37, TMEM51, TMEM70, TMSB10, TNFAIP2, TNFRSF1A, TNFSF12, TPD52L2, TPP1, TPT1, TREM2, TRIB1, TRIP6, TRMT1, TRPM2, TRPS1, TSPAN15, TSPAN4, TTYH3, TUBA1B, TUBA1C, TUBB6, TYROBP, UNC93B1, USP53, USP9X, VAMP8, VEGFA, VMO1, VSIG4, WASF2, WASHC4, WBP1L, WLS, YBX3, YWHAH, ZFAND5, ZFHX3, ZFP36, ZFP36L1, ZFYVE16
Column: NIHMS1624031-supplement-1624031_Supp_Tab4.xlsx-Cluster_52-IGSF21_Dendritic
Caption: SCN7A and glutamate receptor GRIA1 suggest alveolar fibroblasts are excitable cells with glutamatergic input (**Supplementary Table 4**)

Genes (2146): A2M, AAAS, AAMDC, AAMP, AANAT, AASS, ABCA1, ABCA8, ABCC5, ABCD4, ABCF2, ABCG2, ABHD11, ABHD14B, ABHD15, ABI2, ABL2, ACAD9, ACAN, ACAP2, ACAP3, ACBD5, ACE, ACER3, ACOT1, ACOT13, ACOT4, ACOT7, ACOT9, ACP2, ACSF2, ACSF3, ACSM4, ACSM5, ACSS2, ACTR10, ACTRT3, ACVR2B, ACYP2, ADAM10, ADAM9, ADAP2, ADCY9, ADGRE5, ADGRG6, ADIPOR1, ADISSP, ADM, ADNP2, ADO, ADORA3, ADPGK, ADPRM, ADPRS, ADRB3, ADRM1, AEN, AFDN, AFTPH, AGAP3, AGK, AGL, AGO3, AGPAT2, AGPS, AGTPBP1, AHCTF1, AHCYL1, AHNAK, AHR, AHSA1, AIFM1, AKAP13, AKR1A1, AKR1B1, AKT1, ALDH2, ALDH3B1, ALDH7A1, ALG3, ALKBH2, AMD1, AMDHD2, AMMECR1L, ANAPC11, ANAPC13, ANGPT2, ANK2, ANK3, ANKDD1A, ANKIB1, ANKLE2, ANKMY1, ANKRD12, ANKRD22, ANKRD27, ANKRD36, ANKRD37, ANKS1A, ANKS3, ANKZF1, ANO6, ANPEP, ANTXR1, ANTXR2, ANXA1, ANXA2, ANXA5, AOC3, AP1B1, AP1M1, AP2A2, AP2S1, APC, APLP2, APOA2, APOBEC2, APOBEC3D, APOC1, APOE, APOL1, APOL4, ARAF, ARAP2, ARF4, ARFGAP1, ARFGEF2, ARFIP1, ARFRP1, ARHGAP12, ARHGAP18, ARHGAP19, ARHGAP21, ARHGAP22, ARHGAP31, ARHGAP33, ARHGDIA, ARHGEF10L, ARHGEF12, ARID1A, ARID3A, ARL14EP, ARL2, ARL4C, ARL4D, ARL6IP5, ARL8A, ARMC12, ARMC2, ARMC8, ARMCX5, ARMCX5-GPRASP2, ARMH3, ARNT, ARPC3, ARRDC3, ARRDC4, ARSD, ARV1, ASAH1, ASGR2, ASPH, ATAD1, ATAD3B, ATAD5, ATE1, ATF1, ATF3, ATF4, ATG3, ATG4A, ATG4C, ATG5, ATG7, ATIC, ATP1B1, ATP2A2, ATP2B1, ATP5F1A, ATP5F1C, ATP5F1D, ATP5MC3, ATP6AP1, ATP6V0A1, ATP6V0B, ATP6V0C, ATP6V0D1, ATP6V0E1, ATP6V1E1, ATP6V1H, ATP7B, ATP8B4, ATRN, ATXN1, AXL, B3GNT5, B3GNT7, B9D2, BACE2, BAG5, BAIAP2, BANF1, BATF3, BAZ1B, BBS9, BCAS1, BCKDK, BCL10, BCL2L1, BCL2L13, BCL2L2, BEST4, BEX3, BEX4, BICRAL, BIN1, BLOC1S3, BLVRA, BLVRB, BMF, BMP1, BMP8A, BMPR2, BNIP3L, BOD1, BPNT2, BRD2, BRD3, BRMS1L, BROX, BST2, BTBD2, BTBD6, BTF3, BTF3L4, BTG2, BTN2A2, BUD31, BZW1, C11orf24, C11orf65, C14orf119, C16orf86, C18orf21, C19orf81, C1QA, C1QB, C1QC, C1orf122, C1orf35, C1orf53, C1orf54, C1orf74, C2orf69, C3AR1, C5AR1, C5AR2, C5orf22, C6orf89, CA11, CABLES1, CADM2, CALCOCO2, CALCR, CALN1, CALU, CAMK1D, CAMSAP2, CAMTA1, CAPG, CARD19, CARMIL1, CARS1, CASK, CASKIN2, CAST, CATSPER2, CBFB, CBLN3, CBX5, CC2D2B, CCDC112, CCDC121, CCDC136, CCDC149, CCDC159, CCDC170, CCDC186, CCDC85B, CCDC88A, CCDC91, CCDC93, CCL13, CCL2, CCND1, CCNL1, CCNYL1, CCR1, CCR5, CCSER1, CCT3, CCZ1B, CD14, CD151, CD163, CD163L1, CD164, CD209, CD276, CD300LB, CD33, CD36, CD4, CD40, CD44, CD59, CD63, CD74, CD81, CD83, CD84, CD86, CD9, CD93, CD99L2, CDC123, CDC26, CDC27, CDC37L1, CDC42BPA, CDC42EP1, CDC73, CDH13, CDK10, CDK12, CDK2AP1, CDK4, CDK7, CDKN1A, CDKN2AIP, CDNF, CDS1, CEBPA, CEBPD, CEBPG, CELF5, CEP128, CEP350, CEP43, CEP68, CEP97, CERS6, CFAP97, CFD, CGAS, CGRRF1, CHCHD1, CHCHD3, CHCHD6, CHD1, CHD3, CHD9, CHEK1, CHID1, CHM, CHMP1B, CHMP2A, CIAO1, CIAO2A, CIC, CIITA, CINP, CIP2A, CISH, CKAP4, CLCC1, CLCN5, CLEC10A, CLEC16A, CLEC4A, CLEC4G, CLEC7A, CLIC2, CLIC4, CLINT1, CLK1, CLPP, CLPTM1, CLTC, CLYBL, CMAS, CMKLR1, CMTM3, CMTM6, CNRIP1, CNTRL, COG7, COL6A1, COL8A2, COL9A2, COLEC12, COLGALT1, COMMD5, COMMD8, COMMD9, COMT, COPRS, COPS3, COPS7A, COQ4, COQ7, COQ9, CORO1B, CORO2A, COX19, COX5A, CPED1, CPM, CPNE2, CPQ, CPSF2, CPVL, CRAMP1, CREBL2, CREM, CRHBP, CRIM1, CRTAP, CRY2, CRYAB, CRYBB1, CRYBG3, CRYZL1, CSAD, CSF1R, CSNK2A2, CST3, CSTB, CTDSP2, CTNNA1, CTNND1, CTSA, CTSB, CTSC, CTSD, CTSH, CTSL, CTSS, CTSZ, CTTNBP2, CTTNBP2NL, CUEDC2, CUL1, CWC25, CX3CR1, CXCL1, CXCL10, CXCL12, CXCL16, CXCL2, CXCL3, CXCL8, CYB561D2, CYB5A, CYB5D2, CYB5R1, CYBC1, CYBRD1, CYFIP1, CYP2R1, CYP2U1, CYRIA, CYSTM1, CYTH2, CYTH3, DAB2, DAD1, DAGLB, DAP, DAPK1, DAXX, DBF4B, DBI, DCAF17, DCAF5, DCAF8, DCBLD1, DCHS1, DCTD, DCTN1, DCTN2, DCTPP1, DDAH2, DDB2, DDRGK1, DDX11, DDX39A, DDX42, DDX59, DECR1, DEMA1, DENND4B, DEPDC5, DERA, DGLUCY, DHRS4L2, DHRS7B, DHX38, DHX57, DHX58, DIMT1, DLAT, DMAC1, DMXL1, DMXL2, DNAJA4, DNAJB1, DNAJB2, DNAJB6, DNAJC1, DNAJC2, DNAJC4, DNAJC5, DNASE1L1, DNM1L, DNMT1, DNPH1, DNTTIP2, DOCK1, DOCK7, DOK2, DOLK, DOLPP1, DOP1A, DOT1L, DPAGT1, DPYSL2, DPYSL3, DRAM1, DRAM2, DRC8, DRC9, DRG1, DSC2, DSE, DST, DSTN, DTNA, DTNB, DTNBP1, DTX2, DTX4, DUSP1, DUSP18, DUSP22, DUSP3, DUSP6, DUSP7, DYM, DYNC2H1, DYNLL1, DYNLRB1, E2F6, EARS2, EBAG9, EBI3, ECM1, EDC3, EDEM2, EDEM3, EEA1, EEF1B2, EEIG2, EFCAB6, EFTUD2, EGR1, EGR2, EHBP1, EHBP1L1, EHD4, EID2B, EIF1, EIF1AX, EIF2AK4, EIF3A, EIF3F, EIF3J, EIF4A3, EIF4E2, EIF4EBP1, EIF4EBP3, EIF4G1, EIF4H, EIF5, EIF5A, EIF5A2, ELAVL4, ELF4, ELL, ELMO1, ELOA2, ELOVL1, ELP2, ELP5, EMC1, EMC2, EMC7, EMD, EMILIN2, EMP1, EMP2, EMSY, ENDOG, ENG, ENKD1, ENO2, ENPP2, EOLA2, EP300, EP400, EPHB2, EPS8, EPSTI1, ERCC1, ERH, ERMP1, ERP29, ESR1, ETF1, ETFA, ETFBKMT, ETS2, ETV5, ETV6, EVI5L, EWSR1, EXD2, EXOSC4, EXOSC9, F13A1, FAABTP, FAAP100, FABP3, FADS1, FADS2, FAF2, FAH, FAM114A1, FAM120A, FAM120C, FAM13A, FAM151B, FAM20A, FAM20B, FAM20C, FAM32A, FAM3C, FAM50A, FAM50B, FANCG, FARP1, FASN, FBXL8, FBXO36, FBXO38, FBXO4, FBXW11, FCER1G, FCGR1A, FCGR2A, FCGR2B, FCGR2C, FCGRT, FCHO2, FEM1A, FERMT3, FES, FFAR4, FGD4, FGFR1, FGGY, FGL2, FHOD1, FICD, FILIP1L, FKBP1B, FKBP4, FKBP5, FLVCR1, FLVCR2, FMNL3, FMO2, FMR1, FOLR2, FOS, FOSB, FOXK2, FPR3, FRA10AC1, FRMD3, FRMD4A, FRMD4B, FTH1, FTL, FTO, FTSJ1, FUCA1, FUNDC2, FUOM, FUT1, FXN, FXR1, FZD1, FZD2, FZD7, FZR1, G2E3, G6PC3, GAB2, GABPB1, GABRB2, GADD45B, GADD45G, GAL3ST4, GANAB, GAPVD1, GAS6, GAS7, GASK1A, GATAD2B, GATD3, GATM, GBGT1, GBP4, GBP5, GCDH, GCLC, GDAP2, GDE1, GEMIN4, GFOD2, GFRA2, GGA1, GGH, GGTA1, GHRL, GID4, GIMAP1, GIT1, GLA, GLIPR2, GLRX2, GLRX5, GLUD1, GMPR, GNA11, GNA13, GNA15, GNAQ, GNAS, GNG5B, GNPDA1, GNS, GOLIM4, GON4L, GOPC, GOSR2, GOT1, GPAA1, GPATCH1, GPBP1L1, GPI, GPNMB, GPR132, GPR137B, GPR155, GPR161, GPR162, GPR183, GPR34, GPR61, GPX1, GPX3, GPX4, GRAMD2B, GRHPR, GRID2IP, GRINA, GRK5, GRN, GRPEL1, GSN, GSTP1, GSTT1, GTF2F1, GTF2H5, GTF3C2, GTPBP10, GTPBP2, GUK1, GXYLT1, GYG1, GZF1, H1-0, H1-10, H1-2, H1-4, H2AJ, H2AZ1, H2BC12, H4C9, HAAO, HACD3, HADHA, HAGHL, HBEGF, HCK, HDGF, HDGFL2, HDGFL3, HDLBP, HEATR6, HEBP1, HELQ, HEXA, HEXB, HEXD, HIC2, HIF1A, HINFP, HIPK2, HIRA, HK2, HLA-DMA, HLA-DMB, HLA-DPA1, HLA-DPB1, HLA-DQA1, HLA-DQB1, HLA-DRA, HLA-DRB1, HLA-DRB4, HLA-DRB5, HMGB1, HMGB2, HMGCL, HMOX1, HNMT, HNRNPAB, HNRNPD, HNRNPUL1, HOMER1, HORMAD1, HOXB6, HPF1, HPGDS, HPN, HRH1, HRH2, HSBP1, HSD17B14, HSP90AA1, HSP90AB1, HSPA6, HSPA8, HSPB1, HSPD1, HSPE1, HSPH1, HTRA1, HTT, ICA1, ICE1, ICOSLG, IDH1, IDH3B, IDH3G, IDI1, IDNK, IDUA, IER2, IER5, IFI16, IFI30, IFI44, IFI6, IFIT1, IFIT3, IFITM3, IFNGR1, IFT27, IFT38, IFT74, IGFBP4, IGHMBP2, IGSF21, IGSF22, IGSF8, IKBIP, IL11RA, IL1RAP, IL23A, IMMT, IMP4, INAFM2, INF2, ING1, INIP, INKA2, INO80, IPO8, IQGAP2, IRAK1, IRAK4, IRF2BP2, IRF5, IRGQ, ITCH, ITGA5, ITGA9, ITGAV, ITGB5, ITM2B, ITPKB, ITPR2, ITPRIPL2, ITSN1, JAM2, JDP2, JHY, JPT2, JUP, KANSL1, KAT2A, KAT6A, KCNJ5, KCNK6, KCNMA1, KCNQ3, KCTD12, KCTD9, KDELR2, KDM3A, KDM3B, KHDRBS1, KHDRBS2, KIAA1586, KIAA1614, KIAA2013, KIDINS220, KIF1B, KIF3C, KIF5B, KIF9, KIFBP, KIZ, KLF10, KLF11, KLF4, KLF6, KLF9, KLHDC10, KMT2C, KMT5A, KRT10, KRTAP5-10, LACC1, LACTB, LAGE3, LAIR1, LAMP2, LAMP5, LAMTOR1, LAMTOR2, LAMTOR5, LAP3, LCA5, LCP2, LDAF1, LDLR, LETM1, LGALS3, LGALS3BP, LGMN, LHFPL2, LIG3, LILRB4, LIMCH1, LIMK1, LIN7C, LIPA, LMAN1, LMBR1L, LMLN, LMNA, LMNB2, LOC102724594, LOXL3, LPAR5, LPIN2, LPP, LRFN1, LRIG2, LRPAP1, LRRC23, LRRC59, LRRC8A, LRRFIP1, LRRFIP2, LRRK2, LSM12, LSM14B, LSM4, LSM5, LTBP2, LTC4S, LTV1, LUC7L2, LY75, LY96, LYNX1, LYVE1, LZTR1, LZTS3, MACO1, MACROD1, MAD2L1BP, MAD2L2, MAEA, MAF, MAFB, MAGEF1, MAIP1, MAMDC2, MAN1A1, MAN1C1, MAN2B2, MANBAL, MAP2K1, MAP2K3, MAP3K2, MAP3K6, MAP3K8, MAP4, MAP7D1, MAPK1IP1L, MAPKBP1, MARCHF2, MARCHF5, MARCKS, MARVELD1, MAVS, MB21D2, MBD3, MBNL3, MBTPS1, MCCC2, MCL1, MCTP1, MCUR1, MDH1, ME1, MED10, MED13L, MED15, MED6, MED8, MED9, MEF2A, MEF2C, MEPCE, MERTK, METAP2, METTL13, METTL27, METTL3, METTL5, MFAP3, MFF, MFSD1, MGLL, MGMT, MGST2, MGST3, MIA3, MICU3, MIEN1, MIF4GD, MILR1, MINDY3, MIS18A, MITF, MKNK1, MKRN2, MLF1, MLH1, MLKL, MLLT10, MLST8, MLXIP, MMAB, MMP19, MMP2, MOB2, MOB3A, MOB3C, MOCS1, MOGS, MORC4, MORN2, MOSPD3, MOV10, MPC2, MPLKIP, MPST, MPZL1, MPZL2, MRAS, MRC1, MRFAP1, MRI1, MRM2, MRPL14, MRPL15, MRPL2, MRPL24, MRPL36, MRPL40, MRPL43, MRPS16, MRPS21, MRPS30, MRPS7, MRS2, MS4A14, MS4A4A, MS4A4E, MS4A6A, MS4A7, MSR1, MSRB2, MST1R, MT-ATP6, MT-CYB, MT-ND2, MT1X, MTDH, MTHFD1L, MTHFD2, MTMR9, MTR, MTREX, MTRF1L, MTX2, MUC12, MXD4, MYADM, MYH10, MYL6B, MYLK, MYO15B, MYO1C, MYO5A, MYO7A, NAA25, NAA30, NAA60, NAB1, NABP2, NAGA, NAGLU, NAGS, NAP1L4, NAPRT, NAT10, NAV2, NAXE, NBDY, NBL1, NBPF1, NBPF14, NBPF19, NBPF26, NBPF8, NBR1, NCAPD3, NCF4, NCKAP5, NCOA6, NCOR2, NDEL1, NDFIP1, NDST1, NDUFA13, NDUFA8, NDUFAB1, NDUFAF1, NDUFAF3, NDUFS4, NDUFS5, NDUFV1, NECTIN2, NEDD4L, NEFH, NEK6, NELFCD, NEMF, NEMP1, NENF, NFATC1, NFE2L1, NFE2L2, NFE2L3, NFIA, NFIC, NFKBIA, NFKBID, NFKBIE, NFS1, NFU1, NFYB, NGRN, NHLRC3, NHP2, NIBAN2, NIFK, NINJ1, NIP7, NIPA1, NIPAL2, NISCH, NIT1, NIT2, NKAPL, NKTR, NKX3-1, NLK, NLN, NME4, NOP16, NOP56, NOPCHAP1, NOTCH1, NPAS3, NPAT, NPC2, NPHP1, NPHP4, NPHS1, NPIPB12, NPIPB13, NPIPB3, NPIPB4, NPIPB5, NPIPB9, NPL, NPLOC4, NPRL3, NPTX2, NR2C1, NR3C2, NR4A2, NR6A1, NRDC, NRP1, NRP2, NSD2, NSMCE1, NSRP1, NSUN4, NSUN7, NT5C, NT5DC3, NT5M, NTPCR, NUCLEOLIN, NUDT14, NUDT16, NUP58, NUP62, NUP98, NUS1, NVL, NXF1, OAZ1, ODAD3, ODF2, OGFOD1, OLFML2B, OPHN1, ORAI1, OSBPL2, OSBPL3, OSBPL6, OSER1, OSGEP, OSM, OSTF1, OTUD1, OXLD1, P2RY13, P2RY14, P2RY6, P3H2, P4HA2, PABIR2, PABPC1, PACSIN2, PALD1, PAM, PAN2, PANK3, PAPSS1, PAPSS2, PAQR3, PAQR8, PARP12, PC, PCBD1, PCDH12, PCDHAC2, PCF11, PCGF3, PCGF5, PCID2, PCNX2, PCNX4, PCYT2, PDAP1, PDCD1LG2, PDCD2L, PDCL, PDE2A, PDE4A, PDE4DIP, PDE5A, PDE7B, PDGFB, PDGFC, PDIA6, PDK1, PDK3, PDK4, PDLIM1, PDLIM7, PDXK, PDZD11, PEA15, PEAK1, PEBP1, PECAM1, PEG3, PELI1, PEMT, PER2, PET100, PEX11G, PEX26, PGAP2, PGAP3, PGP, PHACTR1, PHB1, PHB2, PHF20L1, PHF23, PHLPP2, PI4K2A, PIBF1, PIEZO1, PIGBOS1, PIGH, PIGS, PIK3R5, PILRA, PIP5K1A, PIR, PLA2G15, PLA2G7, PLAA, PLAGL1, PLAU, PLAUR, PLB1, PLBD1, PLBD2, PLD2, PLD3, PLEC, PLEK2, PLEKHA5, PLEKHA7, PLEKHB2, PLEKHG2, PLEKHG5, PLEKHM2, PLEKHO1, PLIN3, PLOD3, PLSCR1, PLTP, PLXDC1, PLXDC2, PLXNA1, PLXNA2, PLXND1, PMEPA1, PMP22, PMS2, PNPLA6, PNPT1, POFUT4, POLA1, POLB, POLD2, POLD3, POLG, POLL, POLR1A, POLR1G, POLR2E, POLR3D, PON2, POT1, POU2F1, PPARA, PPARD, PPARGC1B, PPCDC, PPIA, PPIC, PPIF, PPIL3, PPIL6, PPM1L, PPM1N, PPP1R3E, PPP1R3G, PPP2CA, PPP2R1B, PPP2R2A, PPP2R3C, PPP2R5E, PPP4R1, PPT1, PRAM1, PRDX3, PRKAB1, PRKCE, PRKCG, PRKD2, PRKRA, PRKRIP1, PRKX, PRLR, PRMT3, PRMT9, PROS1, PRR14, PRRC2B, PRSS36, PRXL2A, PSAP, PSD, PSMA3, PSMA7, PSMB1, PSMC5, PSMG1, PSMG4, PSTPIP2, PTAFR, PTCD3, PTGER2, PTGR1, PTGS1, PTK2, PTMS, PTPA, PTPN18, PTPN6, PTPN9, PTPRE, PTPRM, PTPRO, PUDP, PUM3, PURB, PUS10, PXDC1, PYGL, QDPR, QKI, QRSL1, RAB14, RAB1A, RAB20, RAB21, RAB31, RAB32, RAB34, RAB3IL1, RAB7A, RABEPK, RAC1, RACGAP1, RAD21, RAD23A, RAD51C, RAD54L2, RALGAPA1, RALGDS, RALY, RAMP3, RANBP1, RAP2A, RAP2C, RAPGEF3, RAPH1, RARRES1, RASAL2, RASGEF1B, RASL10A, RASSF1, RASSF4, RBKS, RBM10, RBM22, RBM28, RBM47, RBPJ, RCBTB2, RCN1, RCOR1, RCSD1, REEP4, REL, RELL1, REV1, REV3L, RFNG, RGCC, RGL1, RGS1, RGS10, RGS12, RGS19, RHBDF2, RHNO1, RHOB, RHOBTB1, RHOC, RHOG, RIOX2, RIPOR1, RMDN3, RNASE1, RNASE4, RNASE6, RNF121, RNF13, RNF130, RNF141, RNF150, RNF20, RNF217, RNF220, RNF25, RNF38, RNF41, RNFT2, RNH1, RNPC3, RNPS1, ROBO3, ROCK1, RP9, RPA2, RPL36A, RPL4, RPL9, RPP25L, RPS9, RPUSD2, RPUSD3, RRAGB, RRAGC, RRAS, RRBP1, RRM1, RRP1, RRP8, RRP9, RSF1, RSPH3, RSPRY1, RTCA, RTN1, RTN4, RTN4RL1, RUBCN, RUFY2, RUMY1, RUNDC3B, S100A10, S100A13, S1PR2, SAFB2, SAMD4A, SAMHD1, SAP18, SAP30BP, SAR1B, SAT1, SAT2, SBDS, SBF2, SBNO1, SCARB1, SCD, SCLT1, SCN9A, SCPEP1, SCTR, SDC2, SDC3, SDF2, SDHAF3, SEC11C, SEC13, SEC24D, SECTM1, SELENOM, SELENOP, SELENOS, SEMA4A, SENP5, SEPTIN10, SEPTIN11, SERBP1, SERINC1, SERP1, SERPINA1, SERPINB8, SERPINB9, SERPINF1, SERPINF2, SERPING1, SERPINH1, SERTAD1, SERTAD3, SETD9, SETX, SF1, SF3B3, SFSWAP, SFT2D1, SGK1, SGMS1, SGMS2, SGPL1, SGSM2, SH2B2, SH2B3, SH3BGRL, SH3GLB2, SH3PXD2B, SH3TC1, SHKBP1, SHTN1, SIAE, SIDT2, SIGLEC1, SIGLEC12, SIGLEC7, SIKE1, SIN3B, SIPA1L1, SIPA1L2, SIRAL1, SIRPA, SLAMF8, SLC11A2, SLC12A5, SLC12A7, SLC15A3, SLC16A13, SLC18B1, SLC1A3, SLC1A5, SLC22A23, SLC22A4, SLC25A11, SLC25A14, SLC25A25, SLC25A3, SLC25A30, SLC25A34, SLC25A35, SLC25A4, SLC25A44, SLC25A45, SLC25A53, SLC26A2, SLC29A1, SLC2A8, SLC2A9, SLC31A2, SLC35A4, SLC35B1, SLC35D2, SLC35F5, SLC37A1, SLC39A10, SLC39A9, SLC3A2, SLC40A1, SLC41A3, SLC44A1, SLC49A3, SLC4A7, SLC66A1, SLC66A2, SLC71A2, SLC7A7, SLC7A8, SLCO2B1, SLX9, SMAD2, SMARCC2, SMARCD2, SMC2, SMCO4, SMG1, SMG5, SMIM20, SMIM29, SMIM3, SMPD2, SMS, SMURF1, SMURF2, SMYD5, SNAP29, SNAPC1, SNCA, SNRNP25, SNW1, SNX2, SNX8, SNX9, SOCS4, SOCS6, SOS1, SOWAHC, SOX30, SPAG7, SPATA2L, SPATS2L, SPCS3, SPDL1, SPDYE18, SPDYE2B, SPDYE6, SPECC1L, SPI1, SPINT2, SPOUT1, SPPL2A, SPR, SPRED2, SPTBN5, SPTLC3, SPTSSA, SPTY2D1, SRF, SRGAP1, SRGAP2, SRI, SRPRB, SRSF6, SSH3, SSR3, ST13, ST3GAL5, ST6GAL1, STAB1, STAC, STAM2, STAMBP, STARD13, STARD3NL, STARD8, STIM2, STING1, STIP1, STK32B, STMN1, STON2, STRN3, STX11, STX2, STX4, SUCLA2, SULT1C4, SUSD6, SUV39H1, SVIL, SYVN1, TACC1, TAF11, TAF1D, TAGLN2, TAMALIN, TAOK2, TAOK3, TAP2, TARBP1, TARDBP, TASL, TBC1D12, TBC1D14, TBC1D15, TBC1D20, TBC1D7, TBC1D9B, TBCA, TBXAS1, TCAIM, TCEA2, TCEAL3, TCF25, TCF3, TCF7L1, TCN2, TCOF1, TCP11L1, TCP11L2, TEDC1, TEKT1, TEX30, TF, TFAP2C, TFCP2L1, TFE3, TFRC, TGFBI, TGIF1, TGM3, THAP2, THBD, THBS1, THOC7, THUMPD3, TIAL1, TICAM1, TIMM44, TIMM9, TIMP2, TIPARP, TIPE1, TIPE2, TLR1, TLR5, TM2D3, TM6SF1, TM9SF4, TMA16, TMBIM1, TMCC1, TMCC2, TMED5, TMED6, TMEM107, TMEM128, TMEM131, TMEM141, TMEM147, TMEM150A, TMEM163, TMEM167B, TMEM176A, TMEM176B, TMEM179B, TMEM18, TMEM201, TMEM205, TMEM208, TMEM236, TMEM237, TMEM238, TMEM242, TMEM255B, TMEM259, TMEM268, TMEM37, TMEM41A, TMEM51, TMEM62, TMEM65, TMEM70, TMEM79, TMEM86B, TMEM87B, TMLHE, TMT1A, TNFAIP2, TNFAIP3, TNFRSF10A, TNFRSF1A, TNFRSF21, TNFSF13, TNFSF13B, TNPO1, TNRC18, TNS1, TOB2, TOE1, TOM1, TOM1L2, TOMM70, TOPORS, TOR1A, TOR2A, TOR3A, TP53BP1, TP53I3, TPCN1, TPCN2, TPM1, TPP1, TPP2, TPPP, TRAK1, TRAM1, TRAPPC3, TRAPPC8, TREM1, TREM2, TREML1, TRIM3, TRIM33, TRIM47, TRIP6, TRIR, TRMT112, TRMT61A, TRPC4AP, TRPM2, TRPV2, TRUB2, TSPAN15, TSPAN33, TSPAN4, TSPO, TSR3, TST, TTC3, TTC7A, TTC7B, TTF1, TTF2, TTYH2, TUBA1A, TUBA1C, TUBB4B, TUBB6, TUBG1, TUT4, TUT7, TVP23A, TXN, TXN2, TXNDC15, TXNL4A, TXNRD3, TYROBP, TYW2, TYW5, UACA, UAP1, UBE2A, UBE2F, UBE2J2, UBE2L6, UBE2Z, UBL7, UBN1, UBR4, UBXN2B, UBXN6, UCK1, UFD1, UHRF1, UNC13B, UNC50, UNC5B, UNC93B1, UPF3A, UPP1, UQCC4, UQCR11, UQCRHL, URGCP, USF2, USP15, USP27X, USP30, USP40, USP42, USP53, UTP20, VAC14, VAMP8, VAT1, VAV2, VCF1, VCL, VCP, VEGFA, VEGFB, VENTX, VIM, VIPAS39, VMA22, VMO1, VOPP1, VPS50, VPS72, VSIG10, VSIG4, VTN, WAPL, WASF2, WASHC2A, WASHC2C, WBP1L, WBP4, WDFY2, WDR26, WDR33, WDR44, WDR45, WDR53, WDR70, WDR75, WDR81, WDR83, WFS1, WIPF2, WIPI2, WLS, WRN, WRNIP1, WWTR1, XBP1, XPNPEP1, XPNPEP3, XPO6, XPOT, XTBD1, YAF2, YBX1, YBX3, YIF1A, YIPF3, YJU2, YME1L1, YTHDC2, YWHAG, YWHAH, ZBTB2, ZBTB34, ZBTB38, ZBTB48, ZBTB7B, ZBTB8A, ZC2HC1A, ZC3H18, ZC3H3, ZC3H8, ZC3HC1, ZCCHC9, ZCRB1, ZCWPW1, ZFAND2A, ZFP36, ZFP91, ZFX, ZFYVE26, ZFYVE28, ZKSCAN8, ZMYM6, ZMYND11, ZMYND15, ZMYND8, ZNF106, ZNF117, ZNF124, ZNF148, ZNF189, ZNF207, ZNF266, ZNF322, ZNF324, ZNF350, ZNF354A, ZNF358, ZNF362, ZNF395, ZNF438, ZNF441, ZNF444, ZNF471, ZNF48, ZNF496, ZNF513, ZNF516, ZNF518B, ZNF524, ZNF526, ZNF561, ZNF583, ZNF584, ZNF644, ZNF655, ZNF675, ZNF684, ZNF706, ZNF721, ZNF75A, ZNF770, ZNF773, ZNF784, ZNF79, ZNF81, ZNF821, ZNF84, ZNF844, ZNF875, ZNF888, ZNF91, ZNF93, ZSCAN31, ZSCAN9, ZSWIM7
Column: NIHMS1624031-supplement-1624031_Supp_Tab4.xlsx-Cluster_52_SS2-IGSF21_Dendritic
Caption: SCN7A and glutamate receptor GRIA1 suggest alveolar fibroblasts are excitable cells with glutamatergic input (**Supplementary Table 4**)

Genes (603): A2M, ABCA1, ABL2, ACSL1, ACSL3, ACTB, ACTG1, ACTN1, ACTR2, ADA2, ADAM19, ADAM9, ADGRE2, ADIPOR1, ADM, AGFG1, AHNAK, AHR, AIF1, AKAP12, AKAP13, ALCAM, AMPD2, ANGPTL4, ANKH, ANPEP, ANXA2, ANXA5, AP1B1, AP2S1, APLP2, APOBEC3A, AREG, ARHGAP18, ARHGAP31, ARL4C, ARLN, ARPC5, ARRB2, ARRDC3, ASGR1, ASPH, ATF3, ATF4, ATF6, ATG3, ATOX1, ATP13A3, ATP1B3, ATP5F1E, ATP5MK, ATP6V0B, ATP6V0C, ATP6V1B2, AVPI1, AZI2, B3GNT5, BACH1, BASP1, BAZ1A, BCAT1, BCL2A1, BCL3, BID, BIRC2, BLVRB, BRI3, BTF3L4, C1QC, C1orf162, C1orf54, C3AR1, C5AR1, C9orf72, CAB39, CARD19, CCDC88A, CCL17, CCL18, CCL2, CCL20, CCR1, CCRL2, CD14, CD163, CD1C, CD300E, CD36, CD4, CD44, CD58, CD74, CD83, CD86, CD93, CDCP1, CDKN1A, CDV3, CEBPB, CEBPD, CEP170, CH25H, CHCHD7, CHMP1B, CHMP4B, CHST11, CHSY1, CLEC10A, CLEC4A, CLEC4E, CLEC5A, CLEC7A, CLIC1, CLTC, CMTM3, CMTM6, COTL1, COX6C, COX7B, COX8A, COXFA4L3, CPVL, CREM, CSF1R, CSF2RA, CSRNP1, CST3, CSTA, CTNNA1, CTNNB1, CTSB, CTSH, CTSL, CTSZ, CXCL1, CXCL10, CXCL16, CXCL2, CXCL3, CXCL8, CYBB, CYRIA, DAB2, DAZAP2, DBI, DDX21, DDX3X, DDX3Y, DNAJC15, DOCK10, DPYD, DPYSL2, DSE, DUSP1, DUSP4, DUSP6, DYNLT1, EDEM1, ELK3, ELL2, ELOC, EMILIN2, EMP1, EMP3, ENG, ENO1, ENTPD1, ENTPD6, ENY2, EPAS1, EPB41L2, EPB41L3, ERCC1, EREG, ERGIC1, ETF1, ETS2, ETV6, F13A1, FCAR, FCER1A, FCER1G, FCGR1A, FCGR2A, FCGR2B, FCGRT, FCN1, FES, FGD4, FGL2, FGR, FILIP1L, FKBP1A, FKBP5, FLOT1, FN1, FOS, FOSB, FPR1, FPR2, FPR3, FTH1, FTL, FURIN, G0S2, GABARAP, GABARAPL1, GADD45B, GAPDH, GBP1, GGTA1, GK, GLIPR1, GLIPR2, GLUL, GNA12, GNA13, GNA15, GNAI2, GNAQ, GNB1, GNB4, GNG5, GNS, GPAT3, GPNMB, GPR183, GPR84, GPX1, GPX3, GRB2, GRINA, GSN, GSTO1, H1-0, HAVCR2, HBEGF, HCK, HCLS1, HIF1A, HIPK2, HLA-DMA, HLA-DMB, HLA-DOA, HLA-DPA1, HLA-DPB1, HLA-DQA1, HLA-DQA2, HLA-DQB1, HLA-DQB2, HLA-DRA, HLA-DRB1, HLA-DRB5, HMGA1, HMOX1, HNMT, HNRNPAB, HRH2, HSBP1, ICAM1, ID3, IER3, IER5, IFI27L2, IFI30, IFITM3, IFNGR1, IFNGR2, IGSF6, IL10, IL13RA1, IL1B, IL1R1, IL1R2, IL1RAP, IL1RN, IL6R, INSIG1, IQGAP1, IQSEC1, IRAK3, IRF2BP2, IRS2, ITGA5, ITGAV, ITGAX, IVNS1ABP, JARID2, JDP2, JMJD1C, JUND, KCNN4, KCTD12, KDM6B, KLF4, KLF9, KLHL2, KPNA4, KTN1, KYNU, LACTB, LAP3, LAT2, LCP2, LDHA, LGALS1, LGMN, LHFPL2, LILRB2, LILRB3, LIMS1, LITAF, LPCAT2, LRP1, LRRC59, LRRFIP1, LST1, LY96, LYZ, MACROH2A1, MAFB, MALT1, MAN2B1, MAP1LC3B, MAP2K1, MAP2K3, MAP3K13, MAP3K2, MAP3K8, MARCHF2, MARCKS, MARCKSL1, MAT2A, MB21D2, MCL1, MEF2A, METRNL, MFSD1, MICOS10, MIDN, MKKS, MMP19, MOB3B, MPHOSPH6, MRC1, MS4A4A, MS4A6A, MS4A7, MSR1, MT1A, MT1E, MT1M, MT1X, MT2A, MTCH1, MXD1, MYD88, MYL6, N4BP1, NAMPT, NCF2, NCOR2, NECTIN2, NFE2L2, NFIL3, NFKB1, NIBAN2, NICOL1, NINJ1, NLRP3, NOP10, NPC2, NR4A2, OLR1, OSM, OTUD1, PAPSS2, PDE4A, PDE4B, PDK4, PDLIM7, PDXK, PEA15, PFKFB3, PHC2, PHLDA2, PICALM, PID1, PIK3R5, PIM3, PKIB, PKM, PLAU, PLAUR, PLEC, PLEK, PLEKHB2, PLIN3, PLSCR1, PLTP, PLXDC2, PMP22, PNP, PNRC1, POLR2L, POMP, PPARD, PPIF, PPP1CB, PPT1, PRELID1, PRMT9, PSAP, PSTPIP2, PTAFR, PTPN1, PTPN12, PTPRE, QKI, QPCT, QSOX1, RAB1A, RAB20, RAB31, RAB5C, RAB7A, RAB8B, RAC1, RALA, RAP2A, RAP2B, RARA, RASSF2, RB1, RBM47, RBMS1, RBPJ, REEP3, REL, RGCC, RGL1, RGS10, RGS2, RHOB, RHOQ, RHOU, RILPL2, RIN2, RIPK2, RNASE1, RNASE6, RNF13, RNF130, RNF144B, RNF145, RNF149, RNF19B, RPS26, RTN4, RUNX1, S100A10, S100A11, S100A6, SAMSN1, SAP30, SAT1, SCGB1A1, SCO2, SDC2, SDC3, SDC4, SDS, SEC14L1, SEC61G, SELENOP, SEMA4A, SEMA4D, SEMA6B, SERF2, SERP1, SERPINB8, SERPINB9, SFPQ, SGK1, SH2B3, SH3BP5, SH3PXD2B, SHOC2, SHTN1, SIK1, SIPA1L1, SIRPA, SKAP2, SKI, SKIL, SLAMF8, SLC11A1, SLC16A10, SLC16A3, SLC1A3, SLC20A1, SLC25A37, SLC2A3, SLC31A2, SLC39A1, SLC43A2, SLC43A3, SLC66A2, SLC6A6, SLC7A5, SLCO2B1, SMIM3, SNCA, SNX8, SOAT1, SOCS3, SOD2, SORL1, SPAG9, SPHK1, SPI1, SPINT2, SPRED1, SRC, SRGN, ST14, ST8SIA4, STAB1, STARD4, STAT2, STK24, STX6, SUMO3, SUSD6, SYAP1, SYNCRIP, TAMALIN, TBC1D14, TBXAS1, TCN2, TFDP1, TFRC, TGFBI, THBD, THBS1, TIMM8B, TIMP1, TLNRD1, TLR1, TLR2, TLR4, TM9SF3, TMBIM6, TMEM167A, TMSB10, TNFAIP2, TNFAIP3, TNFRSF12A, TNFRSF1A, TNFSF13B, TNFSF8, TOM1, TOP1, TP53BP2, TPM3, TPM4, TPP1, TPT1, TREM1, TRMT6, TTYH3, TUBA1C, TYMP, TYROBP, UBE2D1, UBXN2B, UPP1, USP32, USP53, VAMP8, VASP, VCAN, VDR, VEGFA, VSIG4, WARS1, WBP1L, WTAP, YBX3, YWHAE, YWHAH, YWHAZ, ZC3H12A, ZDHHC20, ZEB2, ZFAND5, ZFP36L1, ZFYVE16, ZMIZ1, ZNF331, ZNF706, ZSWIM6, ZYX
Column: NIHMS1624031-supplement-1624031_Supp_Tab4.xlsx-Cluster_53-EREG_Dendritic
Caption: SCN7A and glutamate receptor GRIA1 suggest alveolar fibroblasts are excitable cells with glutamatergic input (**Supplementary Table 4**)

Paper: PMC7704697 (part 28 of 30)
